Gene lists read by software from the paper's tables and supplementary files (Rummagene). Names were converted to human gene symbols, whatever the organism studied; row order is not kept.

Genes (11): BAX BCL2 CDKN2A COL1A1 FZD4 LRP6 RUNX2 SOD2 TP53 WNT3A ZNRF3
Column: DataSheet1.docx-1-Antibodies

Paper: PMC12597718
